Source: Rummagene, which extracts columns of genes from supplementary tables. Genes are given as human symbols even where the study used another organism, and not in the table's order.

Genes (7): SIRT7, SIRT5, SIRT4, SIRT2, SIRT6, SIRT1, SIRT3
Column: cells-14-00466.nxml-Table_1-Sirtuin; cells-14-00466.nxml-Table_2-Sirtuin

Paper: PMC11941559
